Paper: PMC10891359
Source: Rummagene, which extracts columns of genes from supplementary tables. Genes are given as human symbols even where the study used another organism, and not in the table's order.

Column: CAM4-13-e7038-s009.xls-Table_S2-gene
Genes (399): ABCB1, ABL1, ABRAXAS1, AKT1, AKT2, AKT3, ALK, ALOX12B, AMER1, APC, AR, ARAF, ARID1A, ARID1B, ARID2, ARID5B, ASXL1, ASXL2, ATIC, ATM, ATR, ATRX, AURKA, AURKB, AXIN1, AXIN2, AXL, B2M, BAP1, BARD1, BCL2, BCL2L1, BCL2L11, BCL6, BCOR, BLM, BMPR1A, BRAF, BRCA1, BRCA2, BRD4, BRIP1, BTG1, BTK, C8orf34, CALR, CARD11, CASP8, CBFB, CBL, CCND1, CCND2, CCND3, CCNE1, CD274, CD79A, CD79B, CDA, CDC73, CDH1, CDK12, CDK4, CDK6, CDK8, CDKN1A, CDKN1B, CDKN2A, CDKN2C, CEBPA, CHEK1, CHEK2, CIC, COP1, CREBBP, CRKL, CRLF2, CSF1R, CSF3R, CTCF, CTLA4, CTNNB1, CUL3, CXCL8, CXCR4, CYBA, CYLD, CYP19A1, CYP2B6, CYP2C19, CYP2C8, DAXX, DDR1, DDR2, DHFR, DICER1, DIS3, DNMT1, DNMT3A, DNMT3B, DOT1L, DPYD, E2F3, EED, EGFR, EIF1AX, EP300, EPCAM, EPHA3, EPHA5, EPHA7, EPHB1, ERBB2, ERBB3, ERBB4, ERCC1, ERCC2, ERCC3, ERCC4, ERG, ERRFI1, ESR1, ETV1, ETV6, EZH2, FANCA, FANCC, FANCD2, FANCF, FANCG, FANCL, FAS, FAT1, FBXW7, FGF19, FGF3, FGF4, FGFR1, FGFR2, FGFR3, FGFR4, FH, FLCN, FLT1, FLT3, FLT4, FOXA1, FOXL2, FOXO1, FOXP1, FUBP1, GALNT12, GALNT14, GATA1, GATA2, GATA3, GLI1, GNA11, GNA13, GNAQ, GNAS, GRIN2A, GSK3B, GSTA1, GSTM1, GSTP1, H1-2, HGF, HLA-A, HLA-C, HMCN1, HNF1A, HNF4A, HRAS, HSPA5, ICOSLG, ID3, IDH1, IDH2, IGF1, IGF1R, IGF2, IKBKE, IKZF1, IL10, IL7R, INHBA, INPP4A, INPP4B, IRF4, IRS2, JAK1, JAK2, JAK3, JUN, KDM5A, KDM5C, KDM6A, KDR, KEAP1, KIT, KLF4, KMT2A, KMT2C, KMT2D, KRAS, LATS1, LATS2, LMO1, LRP2, LYN, MAP2K1, MAP2K2, MAP2K4, MAP3K1, MAP3K13, MAPK1, MAX, MCL1, MDC1, MDM2, MDM4, MED12, MEN1, MET, MITF, MLH1, MLH3, MPL, MRE11, MSH2, MSH3, MSH6, MTHFR, MTOR, MTR, MUTYH, MYC, MYCL, MYCN, MYD88, MYOD1, NBN, NCOR1, NF1, NF2, NFE2L2, NFKBIA, NKX2-1, NOTCH1, NOTCH2, NOTCH3, NOTCH4, NPM1, NR1I3, NRAS, NSD1, NSD2, NSD3, NT5C2, NTHL1, NTRK1, NTRK2, NTRK3, NUP93, OTOS, P2RY8, PAK1, PAK5, PALB2, PARP1, PARP2, PARP3, PAX5, PBRM1, PDCD1, PDCD1LG2, PDGFRA, PDGFRB, PDPK1, PGR, PIGF, PIK3C2G, PIK3C3, PIK3CA, PIK3CB, PIK3CD, PIK3CG, PIK3R1, PIK3R2, PIK3R3, PIM1, PLCG2, PMS1, PMS2, POLD1, POLE, PPARG, PPP2R1A, PPP2R2A, PRDM1, PREX2, PRKAR1A, PRKCI, PRKN, PTCH1, PTEN, PTPN11, PTPRD, PTPRS, PTPRT, RAC1, RAD21, RAD50, RAD51, RAD51B, RAD51C, RAD52, RAD54L, RAF1, RARA, RASA1, RB1, RBM10, RECQL4, RET, RHOA, RICTOR, RIT1, RNF43, ROS1, RPTOR, RRM1, RUNX1, RYBP, SDHA, SDHAF2, SDHB, SDHC, SDHD, SEMA3C, SETD2, SF3B1, SH2D1A, SHQ1, SLC22A2, SLC31A1, SLCO1B1, SLCO1B3, SLX4, SMAD2, SMAD3, SMAD4, SMARCA4, SMARCB1, SMO, SOCS1, SOD2, SOX17, SOX9, SPEN, SPOP, SRC, SRY, STAG2, STAT3, STK11, SUFU, SUZ12, SYK, TBX3, TENT5C, TERT, TET1, TGFBR1, TGFBR2, TMEM127, TMPRSS2, TNFAIP3, TNFRSF14, TOP1, TP53, TP63, TRAF7, TSC1, TSC2, TSHR, U2AF1, UGT1A1, UMPS, USP9Y, UTY, VEGFA, VHL, WT1, XIAP, XPC, XPO1, XRCC1, XRCC2

Column: CAM4-13-e7038-s007.xls-Table_S3-Hugo_Symbol
Genes (365): ABL1, ACTB, ACTL6A, ACTL6B, ACVR1B, ACVR2A, AKT1, AKT2, AKT3, ALK, ALKBH2, ALKBH3, AMER1, APC, APEX1, APEX2, ARAF, ARID1A, ARID1B, ARID2, ARID5B, ARRDC1, ASH1L, ATM, ATR, ATRIP, AXIN1, AXIN2, BARD1, BCL11A, BCL11B, BCL7A, BCL7B, BCL7C, BICRA, BICRAL, BLM, BRAF, BRCA1, BRCA2, BRD7, BRD9, BRIP1, CARM1, CBL, CCND1, CCND2, CCND3, CCNE1, CDK2, CDK4, CDK6, CDKN1A, CDKN1B, CDKN2A, CDKN2B, CDKN2C, CHEK1, CHEK2, CLOCK, CNTN6, CRB1, CRB2, CREBBP, CSNK1D, CSNK1E, CTNNB1, CUL1, CUL3, CUL5, DCHS1, DCHS2, DKK1, DKK2, DKK3, DKK4, DNER, DNMT1, DNMT3A, DNMT3B, DNMT3L, DOT1L, DPF2, DPF3, E2F1, E2F3, EGFR, EHMT1, EHMT2, EME1, EP300, ERBB2, ERBB3, ERBB4, ERCC1, ERCC2, ERCC4, ERCC5, ERCC6, ERRFI1, EXO1, EZH2, FANCA, FANCB, FANCC, FANCD2, FANCI, FANCL, FANCM, FAT1, FAT2, FAT3, FAT4, FBXW7, FEN1, FGFR1, FGFR2, FGFR3, FGFR4, FLT3, FRZB, GEN1, GSK3B, GTF3C4, HAT1, HDAC1, HDAC10, HDAC11, HDAC2, HDAC3, HDAC4, HDAC5, HDAC6, HDAC7, HDAC8, HDAC9, HES1, HES2, HES3, HES4, HES5, HES6, HES7, HESX1, HEY1, HEY2, HEYL, HRAS, IGF1R, INPP4B, JAG2, JAK2, KAT2A, KAT2B, KAT5, KAT6A, KAT6B, KAT7, KAT8, KDM5A, KDM5C, KDM6A, KEAP1, KIT, KMT2A, KMT2B, KMT2C, KMT2D, KMT2E, KMT5A, KMT5B, KMT5C, KRAS, LATS1, LATS2, LIG4, LRP5, LRP6, MAML3, MAP2K1, MAP2K2, MAPK1, MAX, MDC1, MDM2, MDM4, MECOM, MET, MGA, MGMT, MLH1, MLH3, MLX, MNT, MOB1A, MOB1B, MRE11, MSH2, MSH3, MSH6, MTOR, MUS81, MXI1, MYC, MYCL, MYCN, NAA60, NBN, NCOA1, NCOA2, NCOA3, NCOR1, NCOR2, NF1, NF2, NFE2L2, NHEJ1, NOTCH1, NOTCH2, NOTCH3, NOTCH4, NRAS, NSD1, NSD2, NSD3, NTRK1, NTRK2, NTRK3, PALB2, PARP1, PBRM1, PDGFRA, PHF10, PIK3CA, PIK3CB, PIK3R1, PIK3R2, PIK3R3, PMS1, PMS2, POLB, POLE, POLE3, POLL, POLM, POLN, POLQ, PPP2R1A, PRDM16, PRDM2, PRDM6, PRDM8, PRDM9, PRKDC, PRMT1, PRMT2, PRMT3, PRMT5, PRMT6, PRMT7, PRMT8, PRMT9, PSEN2, PTEN, PTPN11, PTPN14, RAC1, RAD50, RAD51, RAD52, RAF1, RASA1, RB1, RBBP8, RET, REV1, REV3L, RHEB, RICTOR, RIT1, RNF43, RNMT, ROS1, RPS6KA3, RPTOR, SAV1, SETD1A, SETD1B, SETD2, SETD7, SETDB1, SETDB2, SFRP1, SFRP2, SFRP4, SFRP5, SHPRH, SIRT1, SIRT2, SIRT3, SIRT4, SIRT5, SIRT6, SIRT7, SLX1A, SMAD2, SMAD3, SMAD4, SMARCA2, SMARCA4, SMARCB1, SMARCC1, SMARCC2, SMARCD1, SMARCD2, SMARCD3, SMARCE1, SMYD1, SMYD2, SMYD3, SOS1, SPEN, SS18, STK11, STK3, STK4, SUV39H1, SUV39H2, TAF1, TAOK1, TAOK2, TAOK3, TCF7, TCF7L1, TCF7L2, TDG, TDP1, TEAD2, TGFBR1, TGFBR2, TLE1, TLE2, TLE3, TLE4, TOP3A, TOPBP1, TP53, TP53BP1, TREX1, TSC1, TSC2, UBE2T, UNG, UTY, WIF1, WWC1, XPA, XPC, XRCC2, XRCC3, XRCC4, XRCC5, XRCC6, YAP1, ZNRF3
